Paper: PMC11460404
Gene lists read by software from the paper's tables and supplementary files (Rummagene). Names were converted to human gene symbols, whatever the organism studied; row order is not kept.

Column: BJR-13-2046-3758.1310.BJR-2023-0257.R2.nxml-Table_I-Gene
Genes (6): LUM GAPDH FN1 COL12A1 THBS1 OGN
